Paper: PMC9533694 (part 2 of 2)
Source: Rummagene, which extracts columns of genes from supplementary tables. Genes are given as human symbols even where the study used another organism, and not in the table's order.

Column: MOL2-16-3410-s006.xlsx-CircRNA_up_mRNA_up_Hallmarks-Genes
Genes (14): ABLIM1 AQP3 BMPR1B CAPN2 DCBLD2 IGFBP5 LAMC2 LFNG LIF LTBP2 NRP2 SOX9 TNFAIP3 TXNIP

Column: MOL2-16-3410-s012.csv--Matching_Attribute; MOL2-16-3410-s012.csv--name; MOL2-16-3410-s012.csv--shared_name
Caption: DEMs was obtained. Using this information, we compiled a high‐confidence ceRNA network (Fig. 7B, **Data S7A**)  Data S7A. ceRNA Network default node.xlsx  Click here for additional data file
Genes (108): ABLIM1 ACER3 ACP6 ACSL1 ADM ALDH1A3 APOL6 AQP3 ARRDC3 B3GALT5 B3GNT3 BCAS1 BCL2 BCL6 BCORL1 BHLHE41 BIK BMPR1B C1orf116 CA12 CAPN13 CAPN2 CCPG1 CD109 CEACAM5 CERS4 CPAP CYLD DCBLD2 DDIT4 DUSP4 ELL2 ELP2 EPB41L4A FBN2 FBXO32 FCGRT FREM2 FUT9 GDF15 GGT5 GJA1 HLA-DRB1 HS3ST5 IGFBP5 KCNJ3 KIAA0825 KRT4 KRT7 LAMC2 LFNG LIF LOXL1 LRIG3 LTBP2 MALL MMP16 MUC5B NDRG1 NES NFKBIZ NPR1 NPY1R NRP2 NTN4 OAS1 PACSIN1 PARM1 PDE10A PGM2L1 PITX1 PLEKHG1 PLXDC2 PPP1R9A PSD3 PTPRM RAB31 RAP2B RASGRP1 RIPK4 RNF150 SAMD12 SCIN SEMA5A SH3PXD2A SHISA2 SIGLEC15 SLC39A6 SOX11 SOX9 STAT6 SYT12 TCP11L2 TENM3 THRA TIPE1 TMPRSS13 TMTC1 TNFAIP2 TNFAIP3 TNS4 TRAK1 TRIM2 TRIM38 TXNIP WLS YPEL2 ZNF462

Column: MOL2-16-3410-s004.xlsx-Core_signature_up-GDF15
Caption: (35), endocrine therapy (9), tamoxifen (9) or no systematic therapy (9), respectively (Fig. 5A–L, **Data S5**)  Data S5. Patient data analysis.xlsx  Click here for additional data file
Genes (157): ABCA1 ABCC4 ABLIM1 ABTB3 ACP6 ACSL1 ADM ALDH1A3 ALDH3A1 ANKRD18B ANKRD35 APOL6 AQP3 ARHGAP26 ARRDC3 ARRDC4 B3GNT3 BCAS1 BCL6 BDKRB2 BHLHE41 BIK BMPR1B BTC C1orf116 CAPN13 CAPN2 CAPN9 CAPS CAVIN1 CCDC85A CCPG1 CD109 CDKL4 CEACAM5 CEACAM6 CEMIP CFAP92 CLCF1 COL17A1 CP CRAT CRYBG3 CYLD DCBLD2 DDIT4 DTX4 DUSP4 EFCAB6 ELL2 EPB41L4A FBN1 FBN2 FBXO32 FUT9 GALNT18 GCNT1 GJA1 GLRA3 GPC6 HDX HLA-DQB1 HLA-DRB1 HPGD HS3ST5 HS6ST2 IFIH1 IGFBP3 IGFBP5 INHBA ITPRID2 KIAA0825 KIAA1549L KLF5 KRT13 KRT15 KRT4 KRT6A KRT7 KRT81 LAMB3 LAMC2 LFNG LIF LIPH LOC102723750 LOXL1 LRIG3 LTBP2 MALL MR1 MUC16 MUC5B MVP NDRG1 NDRG4 NFKBIZ NPR1 NRP2 NTN4 OAS1 PARM1 PARP14 PARP9 PCDHAC1 PCDHB5 PGM2L1 PITX1 PLEKHG1 PLXNA2 PPARG PPFIBP2 PPP1R9A PRR15 PSCA PSD3 PTPRM RAB27B RAP2B RASGRP1 RIPK4 RNF144B S100A16 S100A8 S100P SAMD12 SAMD9 SCNN1A SELL SEMA3A SEMA5A SH3PXD2A SIGLEC15 SLC6A14 SMPD3 SOX21 SOX9 SPOCK1 SULF1 SYT10 TCP11L2 TGFBI THRB TMEM265 TMPRSS13 TMPRSS4 TNFAIP2 TNFAIP3 TNS4 TRAK1 TRIM2 TRIM38 TXNIP WLS WNT11 YPEL2 ZNF462

Column: MOL2-16-3410-s004.xlsx-RT-gene
Caption: (35), endocrine therapy (9), tamoxifen (9) or no systematic therapy (9), respectively (Fig. 5A–L, **Data S5**)  Data S5. Patient data analysis.xlsx  Click here for additional data file
Genes (151): ABCA1 ABCC4 ABLIM1 ABTB3 ACP6 ACSL1 ADM ALDH1A3 ALDH3A1 ANKRD35 APOL6 AQP3 ARHGAP26 ARRDC3 ARRDC4 B3GNT3 BCAS1 BCL6 BDKRB2 BHLHE41 BIK BMPR1B BTC C1orf116 CAPN13 CAPN2 CAPN9 CAPS CCDC85A CCPG1 CD109 CDKL4 CEACAM5 CEACAM6 CEMIP CFAP92 CLCF1 COL17A1 CP CRAT CRYBG3 CYLD DCBLD2 DDIT4 DTX4 DUSP4 EFCAB6 ELL2 EPB41L4A FBN1 FBN2 FBXO32 FUT9 GALNT18 GCNT1 GDF15 GJA1 GLRA3 GPC6 HDX HPGD HS3ST5 HS6ST2 IFIH1 IGFBP3 IGFBP5 INHBA KIAA0825 KIAA1549L KLF5 KRT13 KRT15 KRT4 KRT6A KRT7 KRT81 LAMB3 LAMC2 LFNG LIF LIPH LOXL1 LRIG3 LTBP2 MALL MR1 MUC16 MUC5B MVP NDRG1 NDRG4 NFKBIZ NPR1 NRP2 NTN4 OAS1 PARM1 PARP14 PARP9 PCDHAC1 PCDHB5 PGM2L1 PITX1 PLEKHG1 PLXNA2 PPARG PPFIBP2 PPP1R9A PRR15 PSCA PSD3 PTPRM RAB27B RAP2B RASGRP1 RIPK4 RNF144B S100A16 S100A8 S100P SAMD12 SAMD9 SCNN1A SELL SEMA3A SEMA5A SH3PXD2A SIGLEC15 SLC6A14 SMPD3 SOX21 SOX9 SPOCK1 SULF1 SYT10 TCP11L2 TGFBI THRB TMPRSS13 TMPRSS4 TNFAIP2 TNFAIP3 TNS4 TRAK1 TRIM2 TRIM38 TXNIP WLS WNT11 YPEL2 ZNF462

Column: MOL2-16-3410-s004.xlsx-Endocrine-Endocrine_therapy
Caption: (35), endocrine therapy (9), tamoxifen (9) or no systematic therapy (9), respectively (Fig. 5A–L, **Data S5**)  Data S5. Patient data analysis.xlsx  Click here for additional data file
Genes (9): BIK DRG1 IFIH1 LTBP2 NDRG4 PSCA S100A8 S100P THRB

Column: MOL2-16-3410-s004.xlsx-Endocrine-upceRNA_targets
Caption: (35), endocrine therapy (9), tamoxifen (9) or no systematic therapy (9), respectively (Fig. 5A–L, **Data S5**)  Data S5. Patient data analysis.xlsx  Click here for additional data file
Genes (12): ADM AQP3 B3GNT3 BIK CEACAM5 DDIT4 GDF15 IGFBP5 KRT7 LTBP2 NPR1 RIPK4

Column: MOL2-16-3410-s004.xlsx-Tamoxifen-Tamoxifen
Caption: (35), endocrine therapy (9), tamoxifen (9) or no systematic therapy (9), respectively (Fig. 5A–L, **Data S5**)  Data S5. Patient data analysis.xlsx  Click here for additional data file
Genes (8): BDKRB2 BIK DRG1 IFIH1 NDRG4 PSCA S100A8 S100P

Column: MOL2-16-3410-s004.xlsx-Systematically_untreat-Systematically_untreated
Caption: (35), endocrine therapy (9), tamoxifen (9) or no systematic therapy (9), respectively (Fig. 5A–L, **Data S5**)  Data S5. Patient data analysis.xlsx  Click here for additional data file
Genes (8): DRG1 GDF15 KCNG1 RIPK4 S100A8 S100P SULF1 TGFBI

Column: MOL2-16-3410-s004.xlsx-Tumor_stage-Unnamed_0
Caption: (35), endocrine therapy (9), tamoxifen (9) or no systematic therapy (9), respectively (Fig. 5A–L, **Data S5**)  Data S5. Patient data analysis.xlsx  Click here for additional data file
Genes (44): ABTB3 ADM AQP3 ARHGAP26 B3GNT3 BDKRB2 BIK CEACAM5 CLCF1 DCBLD2 DDIT4 DRG1 GDF15 IFIH1 IGFBP3 IGFBP5 KCNG1 KRT4 KRT7 LFNG LIPH LTBP2 MR1 MUC16 NDRG4 NFKBIZ NPR1 NPR2 PCDHB5 PLXNA2 PRR15 PSCA RIPK4 S100A8 S100P SEMA4C SH3PXD2A SPOCK1 SULF1 TGFBI THRB TMPRSS4 TNS4 ZNF462

Column: MOL2-16-3410-s005.xlsx-FIR20vsBOTH_DEMs-FIR20_vs_PAR; MOL2-16-3410-s005.xlsx-FIR20vsBOTH_DEMs-FIR20_vs_PAR_1
Caption: common DEMs as the core radio‐adaptive signature in the FIR20 cells (Fig. 2D, Suppl. **Data S2**)  Data S2. Core signature_Enrichment analysis.xlsx  Click here for additional data file
Genes (216): ABCA1 ABCC4 ABLIM1 ABTB3 ACER3 ACP6 ACSL1 ADM ADRA2C AHRR ALDH1A3 ALDH3A1 ANKRD18B ANKRD35 ANKRD39 ANKS1B APOL6 AQP3 ARHGAP26 ARRDC3 ARRDC4 ASS1 B3GALT5 B3GNT3 B4GALNT1 BCAS1 BCL2 BCL6 BCORL1 BDKRB2 BHLHE41 BIK BMPR1B BTC C1orf116 CA12 CAPN13 CAPN2 CAPN9 CAPS CAVIN1 CCDC85A CCN5 CCPG1 CD109 CDKL4 CEACAM5 CEACAM6 CEMIP CERS4 CFAP161 CFAP92 CLCF1 CLSTN2 COL17A1 CP CPAP CRAT CRYBG3 CXCL12 CYLD DCBLD2 DDIT4 DOK1 DTX4 DUSP4 EFCAB6 EFHD1 EFNB3 ELL2 ELP2 EPB41L4A FBN1 FBN2 FBXO32 FCGRT FREM2 FUT9 GALNT18 GCNT1 GDF15 GGT5 GJA1 GLRA3 GNB4 GPC6 HDAC9 HDX HLA-DQB1 HLA-DRB1 HPGD HS3ST5 HS6ST2 IFIH1 IGFBP3 IGFBP5 INHBA INSYN1 ITPRID2 KCNJ3 KIAA0825 KIAA1549L KLF5 KRT13 KRT15 KRT4 KRT6A KRT7 KRT81 LAMB3 LAMC2 LFNG LIF LIPH LOC102723750 LOXL1 LRIG3 LTBP2 MALL MALRD1 MCOLN2 MMP16 MR1 MUC16 MUC5B MVP NDRG1 NDRG4 NES NFKBIZ NPR1 NPY1R NRP2 NTN4 OAS1 PACSIN1 PARM1 PARP14 PARP9 PCDHAC1 PCDHB5 PDE10A PGM2L1 PITX1 PLEKHG1 PLXDC2 PLXNA2 PLXNB3 PMP22 PPARG PPFIBP2 PPP1R9A PRR15 PSCA PSD3 PTPRM RAB27B RAB31 RAMP1 RAMP3 RAP2B RASGRP1 REEP2 RIPK4 RNF144B RNF150 S100A16 S100A8 S100P SAMD12 SAMD9 SCIN SCNN1A SELL SEMA3A SEMA3D SEMA5A SH3PXD2A SHISA2 SIGLEC15 SLC39A6 SLC6A14 SMARCD3 SMPD3 SORCS1 SOX11 SOX21 SOX9 SPATA33 SPOCK1 STAT6 SULF1 SYT10 SYT12 TCP11L2 TENM3 TGFBI THRA THRB TIPE1 TMEM265 TMPRSS13 TMPRSS4 TMTC1 TNFAIP2 TNFAIP3 TNS4 TRAK1 TRIL TRIM2 TRIM38 TXNIP WLS WNT11 YPEL2 ZNF462

Column: MOL2-16-3410-s005.xlsx-MSigDB_C6_oncogen_signature_up-Unnamed_1
Caption: common DEMs as the core radio‐adaptive signature in the FIR20 cells (Fig. 2D, Suppl. **Data S2**)  Data S2. Core signature_Enrichment analysis.xlsx  Click here for additional data file
Genes (158): ABCA1 ABCC4 ABLIM1 ABTB3 ACP6 ACSL1 ADM ALDH1A3 ALDH3A1 ANKRD18B ANKRD35 APOL6 AQP3 ARHGAP26 ARRDC3 ARRDC4 B3GNT3 BCAS1 BCL6 BDKRB2 BHLHE41 BIK BMPR1B BTC C1orf116 C6 CAPN13 CAPN2 CAPN9 CAPS CAVIN1 CCDC85A CCPG1 CD109 CDKL4 CEACAM5 CEACAM6 CEMIP CFAP92 CLCF1 COL17A1 CP CRAT CRYBG3 CYLD DCBLD2 DDIT4 DTX4 DUSP4 EFCAB6 ELL2 EPB41L4A FBN1 FBN2 FBXO32 FUT9 GALNT18 GCNT1 GDF15 GJA1 GLRA3 GPC6 HDX HLA-DQB1 HLA-DRB1 HPGD HS3ST5 HS6ST2 IFIH1 IGFBP3 IGFBP5 INHBA ITPRID2 KIAA0825 KIAA1549L KLF5 KRT13 KRT15 KRT4 KRT6A KRT7 KRT81 LAMB3 LAMC2 LFNG LIF LIPH LOXL1 LRIG3 LTBP2 MALL MR1 MUC16 MUC5B MVP NDRG1 NDRG4 NFKBIZ NPR1 NRP2 NTN4 OAS1 PARM1 PARP14 PARP9 PCDHAC1 PCDHB5 PGM2L1 PITX1 PLEKHG1 PLXNA2 PPARG PPFIBP2 PPP1R9A PRR15 PSCA PSD3 PTPRM RAB27B RAP2B RASGRP1 RIPK4 RNF144B S100A16 S100A8 S100P SAMD12 SAMD9 SCNN1A SELL SEMA3A SEMA5A SH3PXD2A SIGLEC15 SLC6A14 SMPD3 SOX21 SOX9 SPOCK1 SULF1 SYT10 TCP11L2 TGFBI THRB TMEM265 TMPRSS13 TMPRSS4 TNFAIP2 TNFAIP3 TNS4 TRAK1 TRIM2 TRIM38 TXNIP WLS WNT11 YPEL2 ZNF462

Column: MOL2-16-3410-s005.xlsx-MSigDB_C2-curated_up-Unnamed_1
Caption: common DEMs as the core radio‐adaptive signature in the FIR20 cells (Fig. 2D, Suppl. **Data S2**)  Data S2. Core signature_Enrichment analysis.xlsx  Click here for additional data file
Genes (158): ABCA1 ABCC4 ABLIM1 ABTB3 ACP6 ACSL1 ADM ALDH1A3 ALDH3A1 ANKRD18B ANKRD35 APOL6 AQP3 ARHGAP26 ARRDC3 ARRDC4 B3GNT3 BCAS1 BCL6 BDKRB2 BHLHE41 BIK BMPR1B BTC C1orf116 C2 CAPN13 CAPN2 CAPN9 CAPS CAVIN1 CCDC85A CCPG1 CD109 CDKL4 CEACAM5 CEACAM6 CEMIP CFAP92 CLCF1 COL17A1 CP CRAT CRYBG3 CYLD DCBLD2 DDIT4 DTX4 DUSP4 EFCAB6 ELL2 EPB41L4A FBN1 FBN2 FBXO32 FUT9 GALNT18 GCNT1 GDF15 GJA1 GLRA3 GPC6 HDX HLA-DQB1 HLA-DRB1 HPGD HS3ST5 HS6ST2 IFIH1 IGFBP3 IGFBP5 INHBA ITPRID2 KIAA0825 KIAA1549L KLF5 KRT13 KRT15 KRT4 KRT6A KRT7 KRT81 LAMB3 LAMC2 LFNG LIF LIPH LOXL1 LRIG3 LTBP2 MALL MR1 MUC16 MUC5B MVP NDRG1 NDRG4 NFKBIZ NPR1 NRP2 NTN4 OAS1 PARM1 PARP14 PARP9 PCDHAC1 PCDHB5 PGM2L1 PITX1 PLEKHG1 PLXNA2 PPARG PPFIBP2 PPP1R9A PRR15 PSCA PSD3 PTPRM RAB27B RAP2B RASGRP1 RIPK4 RNF144B S100A16 S100A8 S100P SAMD12 SAMD9 SCNN1A SELL SEMA3A SEMA5A SH3PXD2A SIGLEC15 SLC6A14 SMPD3 SOX21 SOX9 SPOCK1 SULF1 SYT10 TCP11L2 TGFBI THRB TMEM265 TMPRSS13 TMPRSS4 TNFAIP2 TNFAIP3 TNS4 TRAK1 TRIM2 TRIM38 TXNIP WLS WNT11 YPEL2 ZNF462

Column: MOL2-16-3410-s005.xlsx-MSigDB_C6_oncogen_signature_dn-Unnamed_1
Caption: common DEMs as the core radio‐adaptive signature in the FIR20 cells (Fig. 2D, Suppl. **Data S2**)  Data S2. Core signature_Enrichment analysis.xlsx  Click here for additional data file
Genes (59): ACER3 ADRA2C AHRR ANKRD39 ANKS1B ASS1 B3GALT5 B4GALNT1 BCL2 BCORL1 C6 CA12 CCN5 CERS4 CFAP161 CLSTN2 CPAP CXCL12 DOK1 EFHD1 EFNB3 ELP2 FCGRT FREM2 GGT5 GNB4 HDAC9 INSYN1 KCNJ3 MALRD1 MCOLN2 MMP16 NES NPY1R PACSIN1 PDE10A PLXDC2 PLXNB3 PMP22 RAB31 RAMP1 RAMP3 REEP2 RNF150 SCIN SEMA3D SHISA2 SLC39A6 SMARCD3 SORCS1 SOX11 SPATA33 STAT6 SYT12 TENM3 THRA TIPE1 TMTC1 TRIL

Column: MOL2-16-3410-s005.xlsx-MSigDB_C2-cgp_up-Unnamed_1
Caption: common DEMs as the core radio‐adaptive signature in the FIR20 cells (Fig. 2D, Suppl. **Data S2**)  Data S2. Core signature_Enrichment analysis.xlsx  Click here for additional data file
Genes (157): ABCA1 ABCC4 ABLIM1 ABTB3 ACP6 ACSL1 ADM ALDH1A3 ALDH3A1 ANKRD18B ANKRD35 APOL6 AQP3 ARHGAP26 ARRDC3 ARRDC4 B3GNT3 BCAS1 BCL6 BDKRB2 BHLHE41 BIK BMPR1B BTC C1orf116 CAPN13 CAPN2 CAPN9 CAPS CAVIN1 CCDC85A CCPG1 CD109 CDKL4 CEACAM5 CEACAM6 CEMIP CFAP92 CLCF1 COL17A1 CP CRAT CRYBG3 CYLD DCBLD2 DDIT4 DTX4 DUSP4 EFCAB6 ELL2 EPB41L4A FBN1 FBN2 FBXO32 FUT9 GALNT18 GCNT1 GDF15 GJA1 GLRA3 GPC6 HDX HLA-DQB1 HLA-DRB1 HPGD HS3ST5 HS6ST2 IFIH1 IGFBP3 IGFBP5 INHBA ITPRID2 KIAA0825 KIAA1549L KLF5 KRT13 KRT15 KRT4 KRT6A KRT7 KRT81 LAMB3 LAMC2 LFNG LIF LIPH LOXL1 LRIG3 LTBP2 MALL MR1 MUC16 MUC5B MVP NDRG1 NDRG4 NFKBIZ NPR1 NRP2 NTN4 OAS1 PARM1 PARP14 PARP9 PCDHAC1 PCDHB5 PGM2L1 PITX1 PLEKHG1 PLXNA2 PPARG PPFIBP2 PPP1R9A PRR15 PSCA PSD3 PTPRM RAB27B RAP2B RASGRP1 RIPK4 RNF144B S100A16 S100A8 S100P SAMD12 SAMD9 SCNN1A SELL SEMA3A SEMA5A SH3PXD2A SIGLEC15 SLC6A14 SMPD3 SOX21 SOX9 SPOCK1 SULF1 SYT10 TCP11L2 TGFBI THRB TMEM265 TMPRSS13 TMPRSS4 TNFAIP2 TNFAIP3 TNS4 TRAK1 TRIM2 TRIM38 TXNIP WLS WNT11 YPEL2 ZNF462

Column: MOL2-16-3410-s005.xlsx-MSigDB_H-hallmark_up-Unnamed_1
Caption: common DEMs as the core radio‐adaptive signature in the FIR20 cells (Fig. 2D, Suppl. **Data S2**)  Data S2. Core signature_Enrichment analysis.xlsx  Click here for additional data file
Genes (158): ABCA1 ABCC4 ABLIM1 ABTB3 ACP6 ACSL1 ADM ALDH1A3 ALDH3A1 ANKRD18B ANKRD35 APOL6 AQP3 ARHGAP26 ARRDC3 ARRDC4 B3GNT3 BCAS1 BCL6 BDKRB2 BHLHE41 BIK BMPR1B BTC C1orf116 CAPN13 CAPN2 CAPN9 CAPS CAVIN1 CCDC85A CCPG1 CD109 CDKL4 CEACAM5 CEACAM6 CEMIP CFAP92 CLCF1 COL17A1 CP CRAT CRYBG3 CYLD DCBLD2 DDIT4 DTX4 DUSP4 EFCAB6 ELL2 EPB41L4A FBN1 FBN2 FBXO32 FUT1 FUT9 GALNT18 GCNT1 GDF15 GJA1 GLRA3 GPC6 HDX HLA-DQB1 HLA-DRB1 HPGD HS3ST5 HS6ST2 IFIH1 IGFBP3 IGFBP5 INHBA ITPRID2 KIAA0825 KIAA1549L KLF5 KRT13 KRT15 KRT4 KRT6A KRT7 KRT81 LAMB3 LAMC2 LFNG LIF LIPH LOXL1 LRIG3 LTBP2 MALL MR1 MUC16 MUC5B MVP NDRG1 NDRG4 NFKBIZ NPR1 NRP2 NTN4 OAS1 PARM1 PARP14 PARP9 PCDHAC1 PCDHB5 PGM2L1 PITX1 PLEKHG1 PLXNA2 PPARG PPFIBP2 PPP1R9A PRR15 PSCA PSD3 PTPRM RAB27B RAP2B RASGRP1 RIPK4 RNF144B S100A16 S100A8 S100P SAMD12 SAMD9 SCNN1A SELL SEMA3A SEMA5A SH3PXD2A SIGLEC15 SLC6A14 SMPD3 SOX21 SOX9 SPOCK1 SULF1 SYT10 TCP11L2 TGFBI THRB TMEM265 TMPRSS13 TMPRSS4 TNFAIP2 TNFAIP3 TNS4 TRAK1 TRIM2 TRIM38 TXNIP WLS WNT11 YPEL2 ZNF462

Column: MOL2-16-3410-s005.xlsx-MSigDB_H-hallmark_down-Unnamed_1
Caption: common DEMs as the core radio‐adaptive signature in the FIR20 cells (Fig. 2D, Suppl. **Data S2**)  Data S2. Core signature_Enrichment analysis.xlsx  Click here for additional data file
Genes (59): ACER3 ADRA2C AHRR ANKRD39 ANKS1B ASS1 B3GALT5 B4GALNT1 BCL2 BCORL1 CA12 CCN5 CERS4 CFAP161 CLSTN2 CPAP CXCL12 DOK1 EFHD1 EFNB3 ELP2 FCGRT FREM2 FUT1 GGT5 GNB4 HDAC9 INSYN1 KCNJ3 MALRD1 MCOLN2 MMP16 NES NPY1R PACSIN1 PDE10A PLXDC2 PLXNB3 PMP22 RAB31 RAMP1 RAMP3 REEP2 RNF150 SCIN SEMA3D SHISA2 SLC39A6 SMARCD3 SORCS1 SOX11 SPATA33 STAT6 SYT12 TENM3 THRA TIPE1 TMTC1 TRIL

Column: MOL2-16-3410-s005.xlsx-Enrichr_GO_mol_funct_down-Genes
Caption: common DEMs as the core radio‐adaptive signature in the FIR20 cells (Fig. 2D, Suppl. **Data S2**)  Data S2. Core signature_Enrichment analysis.xlsx  Click here for additional data file
Genes (32): ACER3 ADRA2C AHRR ASS1 B3GALT5 BCL2 CA12 CERS4 CPAP CXCL12 EFNB3 ELP2 FCGRT GGT5 HDAC9 KCNJ3 MCOLN2 MMP16 NES NPY1R PDE10A PLXNB3 RAB31 SCIN SEMA3D SLC39A6 SMARCD3 SORCS1 SOX11 STAT6 SYT12 THRA

Column: MOL2-16-3410-s005.xlsx-GO-bioprocess-down-Unnamed_1
Caption: common DEMs as the core radio‐adaptive signature in the FIR20 cells (Fig. 2D, Suppl. **Data S2**)  Data S2. Core signature_Enrichment analysis.xlsx  Click here for additional data file
Genes (59): ACER3 ADRA2C AHRR ANKRD39 ANKS1B ASS1 B3GALT5 B4GALNT1 BCL2 BCORL1 CA12 CCN5 CERS4 CFAP161 CLSTN2 CPAP CXCL12 DOK1 EFHD1 EFNB3 ELP2 FCGRT FREM2 GGT5 GNB4 HDAC9 HP INSYN1 KCNJ3 MALRD1 MCOLN2 MMP16 NES NPY1R PACSIN1 PDE10A PLXDC2 PLXNB3 PMP22 RAB31 RAMP1 RAMP3 REEP2 RNF150 SCIN SEMA3D SHISA2 SLC39A6 SMARCD3 SORCS1 SOX11 SPATA33 STAT6 SYT12 TENM3 THRA TIPE1 TMTC1 TRIL

Column: MOL2-16-3410-s005.xlsx-GO-bioprocess_up-Unnamed_1
Caption: common DEMs as the core radio‐adaptive signature in the FIR20 cells (Fig. 2D, Suppl. **Data S2**)  Data S2. Core signature_Enrichment analysis.xlsx  Click here for additional data file
Genes (158): ABCA1 ABCC4 ABLIM1 ABTB3 ACP6 ACSL1 ADM ALDH1A3 ALDH3A1 ANKRD18B ANKRD35 APOL6 AQP3 ARHGAP26 ARRDC3 ARRDC4 B3GNT3 BCAS1 BCL6 BDKRB2 BHLHE41 BIK BMPR1B BTC C1orf116 CAPN13 CAPN2 CAPN9 CAPS CAVIN1 CCDC85A CCPG1 CD109 CDKL4 CEACAM5 CEACAM6 CEMIP CFAP92 CLCF1 COL17A1 CP CRAT CRYBG3 CYLD DCBLD2 DDIT4 DTX4 DUSP4 EFCAB6 ELL2 EPB41L4A FBN1 FBN2 FBXO32 FUT9 GALNT18 GCNT1 GDF15 GJA1 GLRA3 GPC6 HDX HLA-DQB1 HLA-DRB1 HP HPGD HS3ST5 HS6ST2 IFIH1 IGFBP3 IGFBP5 INHBA ITPRID2 KIAA0825 KIAA1549L KLF5 KRT13 KRT15 KRT4 KRT6A KRT7 KRT81 LAMB3 LAMC2 LFNG LIF LIPH LOXL1 LRIG3 LTBP2 MALL MR1 MUC16 MUC5B MVP NDRG1 NDRG4 NFKBIZ NPR1 NRP2 NTN4 OAS1 PARM1 PARP14 PARP9 PCDHAC1 PCDHB5 PGM2L1 PITX1 PLEKHG1 PLXNA2 PPARG PPFIBP2 PPP1R9A PRR15 PSCA PSD3 PTPRM RAB27B RAP2B RASGRP1 RIPK4 RNF144B S100A16 S100A8 S100P SAMD12 SAMD9 SCNN1A SELL SEMA3A SEMA5A SH3PXD2A SIGLEC15 SLC6A14 SMPD3 SOX21 SOX9 SPOCK1 SULF1 SYT10 TCP11L2 TGFBI THRB TMEM265 TMPRSS13 TMPRSS4 TNFAIP2 TNFAIP3 TNS4 TRAK1 TRIM2 TRIM38 TXNIP WLS WNT11 YPEL2 ZNF462
